Paper: PMC7179678
Gene lists read by software from the paper's tables and supplementary files (Rummagene). Names were converted to human gene symbols, whatever the organism studied; row order is not kept.

Column: Table_2.xlsx-Table_E2_Previously_undiagnosed-Unnamed_10
Caption: PIDs. A detailed description of the PID patients is shown in Supplementary (Tables S1, **S2**)  Click here for additional data file
Genes (15): NLRP3 C8A CXCR4 LPIN2 RAB27A RNASEH2B IKBKG CFHR5 APOB STAT1 VPS13B PRSS1 VPS45 CSF3R CFH

Column: Table_2.xlsx-Table_E2_Previously_undiagnosed-Unnamed_19
Caption: PIDs. A detailed description of the PID patients is shown in Supplementary (Tables S1, **S2**)  Click here for additional data file
Genes (7): CXCR4 ELANE VPS45 IKBKG STAT1 RNASEH2B CSF3R

Column: Table_1.xlsx-Table_E1_Previously_diagnosed-Unnamed_10
Caption: to diagnose PIDs. A detailed description of the PID patients is shown in Supplementary (**Tables S1**)  Click here for additional data file
Genes (22): RAG1 WAS MEFV RAG2 BTK IFNGR1 CD19 NFKBIA CD79A CD3G PRF1 SLC29A3 TNFRSF13B PIK3CD IL2RG AIRE IL10RA SERPING1 ELANE SH2D1A VPS13B PIK3R1

Column: Table_1.xlsx-Table_E1_Previously_diagnosed-Unnamed_17
Caption: to diagnose PIDs. A detailed description of the PID patients is shown in Supplementary (**Tables S1**)  Click here for additional data file
Genes (7): XIAP ATM TERT WAS SH2D1A SERPING1 MGAM

Column: Table_1.xlsx-Table_E1_Previously_diagnosed-Unnamed_19
Caption: to diagnose PIDs. A detailed description of the PID patients is shown in Supplementary (**Tables S1**)  Click here for additional data file
Genes (16): IL2RG CD3G CD19 LIG4 PIK3CD DCLRE1C PIK3R1 CD81 AIRE IL10RA SH2D1A CD79A RAG1 NFKBIA ELANE WAS
